Paper: PMC5091046
Gene lists read by software from the paper's tables and supplementary files (Rummagene). Names were converted to human gene symbols, whatever the organism studied; row order is not kept.

Column: aww221.nxml--Gene
Caption: established pathogenicity in ASL (Linnebank et al., 2002) and GALT (Reichardt et al., 1992) (**Tables 2**)  Clinical, biochemical and imaging phenotypes in patients who had pathogenic variants identified through gene panel sequencingHLCSUMPSCPS1AGLGALTAASSPEX6POMGNT1DPYSACSF3AFG3L2SERAC1PGAP2TPP1 + ALDOBGALE
Genes (14): AASS ACSF3 AFG3L2 AGL CPS1 DPYS GALE GALT HLCS PEX6 PGAP2 POMGNT1 SERAC1 UMPS
